Paper: PMC4770870
Source: Rummagene, which extracts columns of genes from supplementary tables. Genes are given as human symbols even where the study used another organism, and not in the table's order.

Column: main.nxml--Gene
Caption: **Table 2**  Mean and standard deviation (SD) of adiposity for each SNPNRXN3BDNFGNPDA2LRRN6CPRKD1GPRC5BCADM2SLC39A8TNNI3 KPTBP2FTONUDT3FLJ35779MAP2K5QPCTLNEGR1TMEM18LRP1BKCTD15TMEM160MTCH2MTIF3ZNF608RPL27ASEC16BMC4RRBJFAIM2SH2B1FANCLETV5TFAP2B
Genes (30): FANCL, MTIF3, MTCH2, DNAJC27, GNPDA2, TMEM160, MAP2K5, KCTD15, BDNF, MC4R, FAIM2, TMEM18, PTBP2, SEC16B, SH2B1, ETV5, SLC39A8, NEGR1, TFAP2B, LINGO2, FTO, RPL27A, NRXN3, LRP1B, PRKD1, QPCTL, GPRC5B, ZNF608, NUDT3, CADM2

Column: mmc1.docx-1-Gene
Genes (31): KCTD15, CADM2, RPL27A, ZNF608, BDNF, PTBP2, DNAJC27, TMEM18, MTCH2, TNNI3K, FAIM2, QPCTL, SH2B1, GPRC5B, MAP2K5, FANCL, NEGR1, ETV5, MTIF3, NUDT3, MC4R, LINGO2, SLC39A8, SEC16B, GNPDA2, TFAP2B, LRP1B, FTO, PRKD1, NRXN3, TMEM160
